Paper: PMC9892108
Gene lists read by software from the paper's tables and supplementary files (Rummagene). Names were converted to human gene symbols, whatever the organism studied; row order is not kept.

Column: 12020_2022_Article_3225.nxml--Gene
Caption: For different tissues/cells of the MS, NBL, and YBL panels, **2**  Top genes selected by TWAS analysis (BMD and LM)IKZF1CHKBMRFAP1MFSD3ZFYVE20C14orf159P2RX1TXNDC12C21orf89RPS3ACOPS5MRPS33ZNF738KIAA0319LLPLLINC00116MGAT1LEPREL1CD2BP2WNT3
Genes (19): MRFAP1 DGLUCY MTLN MGAT1 SLC33A2 CD2BP2 LPL RPS3A CHKB IKZF1 ZNF738 KIAA0319L P3H2 COPS5 P2RX1 TXNDC12 WNT3 RBSN MRPS33
